Paper: PMC10927516
Source: Rummagene, which extracts columns of genes from supplementary tables. Genes are given as human symbols even where the study used another organism, and not in the table's order.

Column: pnas.2309957121.sapp.pdf-36-Antigen
Genes (8): ARG1, CASR, CD4, CD8A, FOXP3, NOS2, PTPRC, VEGFA
